Gene lists read by software from the paper's tables and supplementary files (Rummagene). Names were converted to human gene symbols, whatever the organism studied; row order is not kept.

Genes (39): ABCB1, ADGRG6, AHCY, AXL, BCL2, C1R, C4A, CACNA2D1, CAT, CCND1, CD22, CD4, CFB, CFI, CPN1, CTSD, DBH, EPHX1, F10, F13A1, GSR, IGF1R, IL17A, IL5, KIT, KLK1, KLKB1, KRT2, MASP1, MPO, P4HB, PEPD, PRDX5, SERPINC1, SOD1, SOD2, TFPI, TFRC, TNFSF13B
Column: 262_2024_3631_MOESM1_ESM.docx-2-Supplementary_table_3

Paper: PMC10864508
